Paper: PMC10694609
Gene lists read by software from the paper's tables and supplementary files (Rummagene). Names were converted to human gene symbols, whatever the organism studied; row order is not kept.

Column: main.nxml--Cell_types
Caption: of the effects of IL-2, IL-3, IL-4, IL-6, and IL-10 can be seen in **Table 2**  The effects of IL-2, IL-3, IL-4, IL-10, and IL-6 on AD pathologyIL-2IL-3IL-4IL-10IL-6
Genes (5): IL6, IL4, IL10, IL3, IL2
